Paper: PMC6382444
Gene lists read by software from the paper's tables and supplementary files (Rummagene). Names were converted to human gene symbols, whatever the organism studied; row order is not kept.

Column: MGG3-7-na.nxml--Gene
Caption: closer relation between brown module and GDM progression than that of black module. Table **1**  Module membership (MM) and degree of genes that with degree larger than 10 in protein–protein interaction networkAURKBCCNA2CENPEPAFAH1B1KIF2C
Genes (6): CDC20, CDK1, CCNB1, MAD2L1, CCNB2, PLK1

Column: MGG3-7-na.nxml--Gene_1
Genes (5): AURKB, PAFAH1B1, CENPE, KIF2C, CCNA2
